Gene lists read by software from the paper's tables and supplementary files (Rummagene). Names were converted to human gene symbols, whatever the organism studied; row order is not kept.

Genes (12): CELSR1, GATA4, GATA5, GATA6, MAT2A, MATR3, MIB1, NKX2-5, NOTCH1, ROBO4, SMAD6, TBX20
Column: pone.0304514.s003.docx-0-BAV

Genes (28): ABCC9, ACTB, ACVR1, ACVR2B, ADAM17, ADAMTS10, AKAP13, AKT1, APC, ARHGAP31, ARHGEF11, ARID1B, B3GAT3, B3GLCT, BBS2, BCL9, BCOR, BMP1, BMP4, BMPR1A, BMPR2, BRAF, CAV1, CCDC91, CDH2, CDK13, CDK4, MKKS
Column: pone.0304514.s003.docx-0-CHD

Genes (29): CFC1, CFL1, CHD4, CHD7, CITED2, CREBBP, CRELD1, CSK, CTNNB1, DCHS1, DDX10, DDX3X, DHCR7, DLL4, DNAH5, DOCK6, E2F6, EFTUD2, EHMT1, ELN, EOGT, EP300, EPHA2, ESCO2, ETS1, EVC, EVC2, FGF19, FLT4
Column: pone.0304514.s003.docx-0-CHD_1

Genes (29): FOXC1, FOXC2, FOXF1, FOXH1, FOXJ1, FOXP1, FUZ, G6PC3, GALNT1, GDF1, GJC1, GLRX3, GRB2, HAND1, HAND2, HDAC10, HES1, HEY2, HIC2, HOXA1, HRAS, HSP90AB1, IGF1R, ITPR3, JAG1, JARID2, JMJD6, KANSL1, KAT6A
Column: pone.0304514.s003.docx-0-CHD_2

Genes (29): KAT6B, KDM6A, KDR, KIF7, KMT2D, KRAS, LATS2, LRP2, LTBP1, MAML1, MAP2K1, MAP2K2, MAP3K5, MAPK1, MEGF8, MEIS2, MGRN1, MINK1, MKKS, MNDA, MSX1, MYH6, NAA15, NCK1, NEK8, NF1, NFATC1, NGFR, NIFK
Column: pone.0304514.s003.docx-0-CHD_3

Genes (27): NIPBL, NOTCH2, NPHP3, NR1D2, NR2F2, NRAS, NSD1, OFD1, PABPC1, PBX1, PCDHGA2, PCSK5, PCSK6, PKD1, PRDM1, PRICKLE1, PRKACB, PRKCD, PRKCH, PTK7, PTPN11, PYGL, RAB23, RAC1, RACK1, RAF1, RAI1
Column: pone.0304514.s003.docx-0-CHD_4

Genes (29): RANBP9, RBM10, RBPJ, RECQL4, RFX3, RHOA, RHOV, RIT1, ROCK1, ROCK2, ROR2, RPL5, RPS19, RPS27A, SALL1, SHOC2, SLIT3, SMARCA4, SMARCC1, SMURF1, SON, SOS1, SRC, SSH2, STRA6, SUFU, TAB1, TAB2, TBC1D32
Column: pone.0304514.s003.docx-0-CHD_5

Genes (16): TBX1, TBX2, TBX3, TBX5, TFAP2B, TP53, UBC, UBR1, UBR4, VEGFA, YWHAB, ZBTB14, ZEB2, ZFPM1, ZFPM2, ZIC3
Column: pone.0304514.s003.docx-0-CHD_6

Genes (29): ACP6, ACTR3, ARVCF, BCL9, CHD1L, COMT, CTSB, DGCR8, DPP10, DSCAM, FDFT1, FMO5, GNB1L, HYDIN, KLHL1, NBPF12, NECAB2, NEIL2, PARD3, PCP4, PRKAB2, RANBP1, RTL10, RTN4R, SLC35F5, TANGO2, TRMT2A, TXNRD2, ZDHHC8
Column: pone.0304514.s007.docx-0-Gene

Genes (9): CELSR1, DSCAM, GATA4, GJA5, KIF1A, LTBP1, MYH11, NCOR1, RAF1
Column: pone.0304514.s012.docx-0-Gene

Genes (15): CELSR1, CRKL, DSCAM, GATA4, GJA5, KIF1A, LTBP1, MAPK3, MAPK4, MYH11, RAF1, SOX7, TBX1, TGFBR1, TGFBR2
Column: pone.0304514.s013.docx-0-Gene_Region

Genes (7): CELSR1, DSCAM, GATA4, GJA5, KIF1A, MYH11, TBX1
Column: pone.0304514.s014.docx-0-Gene

Paper: PMC11379187
